Source: Rummagene, which extracts columns of genes from supplementary tables. Genes are given as human symbols even where the study used another organism, and not in the table's order.

Genes (88): ASL, ERCC1, RCC1L, LUC7L3, CTNNB1, RNF25, NIT1, PEG10, NVL, ZNF277, PRDM11, PLAUR, EPG5, POPDC3, DMAC2L, IFT56, ZNF688, NIPBL, PWP1, HEMK1, TDRD7, SEC24A, INPP5K, RTN4RL2, FAAP24, RPAP2, YBEY, ZCCHC7, AGAP6, TBX1, SLC35G6, BCLAF3, ZSWIM7, SEZ6L2, PHLDB3, GLB1L, NAXE, ABHD17A, ELL3, POFUT2, ABHD14A, ZC3HAV1, CYSRT1, BCL2, LARP1B, TAF1D, DAB2IP, CORT, PRR7, ABHD11, MKKS, ROR1, SLC25A33, SRA1, MRPS28, MAK16, MIOS, ZNF695, ABCC3, RGP1, OSMR, MRPL43, COA8, RMND1, PEX16, RXYLT1, TESK1, DLX6, AFMID, CCDC85B, PHB1, POLR1E, THRA, SEC14L4, ETAA1, CCL21, ILF3, TMEM217, TMEM131L, MX1, FAM110D, COQ3, C11orf24, HSPA8, GPATCH1, NPIPB3, POLR2J, FCGR2A
Column: 41421_2018_19_MOESM8_ESM.xlsx-Gene_lists-siCPSF5_1
Caption: 13 genes with 3′UTR shortening after the depletion of VIRMA (Fig. 5c and Table **S8**)  Table S8

Genes (13): HES4, GRK7, TTYH2, USP21, OTUD6B, TGFB1, NDUFC2, DBF4B, C11orf91, RNASEH2B, NDUFA11, CORT, C1GALT1
Column: 41421_2018_19_MOESM8_ESM.xlsx-Gene_lists-VIRMAmut_-
Caption: 13 genes with 3′UTR shortening after the depletion of VIRMA (Fig. 5c and Table **S8**)  Table S8

Genes (657): UNC50, CD164, RINT1, NPTN, MTHFD2, LSMEM1, PAQR3, UBE2E1, HDGFL3, TEFM, FAM120A, SLC36A4, NUP62CL, FKTN, C5orf15, CBX3, TSSK4, KDM2B, NUDT12, TRIP6, YES1, CPE, ABCE1, ZRANB2, COPB1, NTN4, ROBO1, AKAP7, MDH1, SNAP25, XRN2, ESCO1, DMXL2, ARMC10, NAB1, TRAM1, ARL15, SKIC3, FNIP1, KICS2, SMNDC1, ATP8B1, TNFAIP8, TCF7L1, SPRY1, AGL, MTFR2, ZFAND6, ARHGAP19, CHEK1, ZDHHC2, CMAS, HOXD4, SNX3, PTPN13, FOS, ZNF438, TMEM161B, CCDC138, C8orf76, ZNF300, GPR137C, NUDCD2, WDR44, PRMT6, HLA-B, TOPBP1, RAD21, NT5C3A, CGRRF1, POC1B, PLPP5, CEP128, PBX3, UBA3, GNG11, DPY30, DYRK4, SLC25A24, PDHX, CERS4, TMEM35B, SLC39A10, ASCC3, BMAL1, YAE1, TMPO, TRMT1L, MRPS31, RGS20, GGH, TMEM126B, GLT8D2, HELLS, FST, KIF2A, NEMF, AP3B1, RAB40B, PRPF8, TRAPPC11, SLC71A1, KIF5B, ISCA2, CUL7, ZMPSTE24, TOP2B, C1GALT1C1, KPNA2, ACSL1, RAP2C, OSBPL1A, NBN, RPL34, CEP170, TMEM165, TXNDC9, PTPRM, STAT1, PHYH, YWHAZ, C19orf81, CRY1, LCORL, SENP2, ADD3, GTPBP8, ZNF655, ZXDB, GALNT7, FIGNL1, GKAP1, ITPR1, GLRX, CD33, CDIN1, SNX30, EDRF1, POFUT1, MCM7, UPRT, ABHD17A, TBCCD1, USP42, UBE2V2, KLHDC2, EBPL, ECT2, KLHL3, ZBTB6, TLE1, PPIP5K2, ACTR6, NEIL3, MLH1, ATXN2, GMNN, GET1, SLC16A10, KTN1, IBTK, ZMAT1, SLC25A21, ANKRD29, CCNC, ZC3H15, DNAJB14, NAPB, CXCL16, HMMR, VRK1, DNHD1, B3GNT2, MTHFD1L, CPNE8, SEC24A, CHST7, CSPG5, C2orf69, MBTPS1, ANP32E, ZMYM5, SNX4, BORCS7, FHL2, OSR2, ABCC2, EMB, TADA1, EYS, PABPC4, NELL2, OLFM1, ODAD2, VMP1, MICU2, GOLT1B, ZNF721, GEMIN5, PSIP1, FPGT, CBLB, VGF, DHX36, TP53BP2, PRPSAP2, TCOF1, UAP1, TEX2, SNAP23, RBM41, SNX10, HHEX, CAP2, PYGL, TAF15, RSRP1, CIAO2A, MAT2B, MBNL3, CCDC14, ANXA3, SLC33A1, TSPAN13, C3orf38, SLC30A9, EMSY, HMGN3, CHAF1B, PPP1CC, HNRNPH2, RGS10, TDRD7, TTK, CCDC91, ZCCHC9, PRDM5, RB1CC1, ZNF143, SLC22A4, ZNF615, JAK2, MOSPD1, PRDX3, MAN1A1, ZNF485, RAB5A, H2BC12, RSBN1L, CACNA2D3, ZNF680, MOB1B, WDR47, ACTR3, STAU2, RBM5, KLHL9, ST7, BEX3, MAPKAPK5, DTWD2, CCDC90B, CCDC169, SNRNP27, COPS4, LGALS9, SLC30A1, METTL23, ERLEC1, MLLT10, ASPH, HOXA5, TAF1D, ATL2, TBPL1, ZNF653, SUCLA2, DLAT, ARMC1, ERH, SMAP1, TMED6, PIGG, E2F5, NNT, FOXF2, ZNF639, SLC9B2, SOCS5, PUS7L, AP3S1, CFAP68, PIK3C2A, PMS2, SOX4, UEVLD, TMA7, KIF11, VPS72, MAGEA12, ING3, RIDA, PSMA1, LRRC26, YTHDF2, DTX3L, INO80C, KYAT3, ASTE1, ADAM9, RANBP6, MX1, NDUFB5, CRYZ, SNX18, BMPR1A, ARPC2, NFE2L2, RICTOR, ROCK1, PTBP3, DIAPH2, MGAT2, WWP1, KRAS, LEMD3, DEPTOR, HIBCH, LMBRD2, SYNE1, ACSL4, PSMD12, WASF1, TIMM9, CFAP20DC, PHLDB2, NRCAM, TMEM243, TASOR2, ATP1B1, UGP2, ZSCAN2, NUDT21, SPC25, MAD2L1, ZBED8L, CTNNB1, CCDC73, BRWD1, RFC3, PAFAH1B3, TAF9B, MAP4K3, TTF1, ATP2A2, FOXP2, GABARAPL2, EXOC1, PLOD2, C22orf39, MAPKAP1, TMED7, KANK1, ERGIC2, COXFA4L2, EFCAB13, KIDINS220, P4HA1, RFK, GDA, REEP1, SRP9, HOXA9, TIMP4, MYBL1, NR1D2, MAP4K5, KMT5B, MOSMO, STARD4, TMEM9B, PPP1R3C, PLEKHA3, KIF20B, H2AZ1, PAXBP1, CCDC120, OXR1, GFM2, ATRAID, TLK1, SPCS1, GPD1L, KCTD7, CALM2, ANXA7, LDHB, IWS1, MPLKIP, SUCLG2, RAPGEF2, MBD5, AOC2, BACH1, KANSL1L, CLPX, GOLGA5, SDCBP, SLC16A9, BUB3, CNOT4, C2orf42, STK26, EIF4G2, ARHGAP18, HNRNPA1, BEND6, CDK2AP1, FNBP4, SON, ZNF124, TBC1D23, ETAA1, GNPDA2, TTC3, PCMT1, TM9SF2, TCEANC, PPP2R5C, LDHA, SLC27A2, ZDHHC6, PCNP, BUB1, FYTTD1, NR2C1, SMC5, NIF3L1, FHIP2A, UBE2W, PPP2CB, SAFB, NAAA, AFG2B, LSM3, NT5C1B-RDH14, HPRT1, SLC41A2, GDPD1, UHRF2, TUBD1, SEH1L, LIPT1, SMPDL3A, PPP2R3C, ZRSR2, DIPK1A, ZZZ3, RRM2, XPOT, TP53I13, ESCO2, TASP1, SCML2, GCH1, CENPA, SGK1, TBCK, MAP3K5, SUCO, MINDY3, GLRX2, CRACD, TCHP, NKRF, GTF3C6, ANLN, RMI1, CDK17, PYROXD1, ISOC1, LYRM1, POLR3G, ZNF92, MRPL48, PPA1, UBE2E3, SEC61B, NAA35, MRPL42, SLC4A1AP, NOG, WASHC5, SLC37A3, CLDND1, NKAP, KRT10, XRCC4, KIFBP, NUSAP1, RUFY1, FIG4, SEC31A, ELMOD1, RBMX, SCAPER, SUFU, PHOSPHO2, UFM1, NHS, CARNMT1, SORBS2, WARS2, COX11, SLC35B3, PHF6, NLK, ISCU, MEMO1, SH3BGR, VLDLR, PSMG2, PTPRG, THAP9, MAP2K6, FBXL17, OLR1, NPL, ALG14, EED, SLC35G1, CREBRF, CDKN2AIP, PHTF2, VWA5A, TSHZ1, PSMD10, SNAI2, AP5M1, EAPP, WLS, TMEM131L, MROH1, S100A10, MSANTD4, VPS13A, SEC14L1, SLC38A9, SCHIP1, USP16, ITSN2, MSL3, ZNF267, ITPRID2, PRPS2, CSTF3, SDHD, GAS6, ZNF177, ANKRD49, KDM3B, TMEM128, DDX1, CPS1, DCUN1D4, GART, HNRNPH1, ZNF559-ZNF177, TFRC, MIER3, GMCL1, COL4A5, SYPL1, NIFK, SERINC3, SLC35F5, DUSP12, KDM1B, STK32B, STARD10, SPPL2A, ETNK1, DLX2, MORN2, EMC7, DCAF6, FAM174A, LGSN, SMYD2, ETFRF1, CEP152, CDADC1, COQ10B, CLGN, ANG, MOSPD2, GCC2, PIK3R4, ADAMTS3, NOL8, SUMO2, TCEAL1, RRAGB, MYL12A, HBP1, CEP20, DUSP28, RBM15, COQ3, SPAG16, UQCRFS1, SLC18B1, RBM25, TIMM8B, DNER, SLC66A3, AP1S2, MCTP1, MIS18A, DET1, FNBP1L, ASXL1, MAP3K4, IPO7, TARS1, PI4K2B, TBK1, BCAS2, NFXL1, PABIR2, GRAMD2B, PDCD6, TAPT1, FBXL4, THAP12, KLHL27, SEC61A2, LUC7L3, NIPA2, SPTLC1, CGAS, ESPL1, COA6, ALKBH2, RUMY4, ASS1, CEP89, TRIM37, RAET1E, SRSF10, C9orf72, PJA2, RGS2, ALYREF, PSMC6, THOC2, ERCC6
Column: 41421_2018_19_MOESM8_ESM.xlsx-Gene_lists-VIRMAmut_-_1
Caption: 13 genes with 3′UTR shortening after the depletion of VIRMA (Fig. 5c and Table **S8**)  Table S8

Genes (21): TMEM107, NCKAP1, PSENEN, HAUS3, RNASEH2B, XRRA1, SETD4, TMEM231, CFAP410, KCNK15, SREK1IP1, UBE3D, BRI3BP, PAQR7, ZNF480, KHK, QRSL1, HES4, RBP5, CLDN7, SIRT4
Column: 41421_2018_19_MOESM8_ESM.xlsx-Gene_lists-METTL3mut_-
Caption: 13 genes with 3′UTR shortening after the depletion of VIRMA (Fig. 5c and Table **S8**)  Table S8

Genes (473): BUB3, HOXA9, CFAP68, GSKIP, SMIM14, RAD51C, HIBCH, ZNF260, NAA35, MBNL3, MAT2B, WLS, INO80C, RBM39, UGP2, TMEM52B, TBPL1, EIF1AX, CSTF3, ZNF267, SREK1, VPS72, MTHFR, NPTN, GEMIN5, EPS8, OXR1, STX7, TSSK4, TMEM68, AFF1, TFRC, NUDCD2, FRYL, NXT1, RDH10, STARD4, E2F5, LEMD3, VPS13A, RNF168, HOXA5, PIGG, VRK1, EMC2, GLT8D2, CAMKMT, USF3, SGK1, TBCK, ACSL1, LUC7L3, FNBP1L, MPLKIP, C3orf38, COMMD3, UBXN4, NIFK, CLNS1A, UQCRFS1, DNAJC12, AGL, EBPL, SINHCAF, TPRG1L, NUP133, MPV17L2, PCMT1, MEMO1, DTX3L, HIPK3, RAB23, CYP2R1, CNOT10, TBC1D23, UHRF2, CEP43, C8orf76, PCNX3, ABCD3, ZMYM4, YAE1, NR4A2, CEP152, ZNF197, BICD1, ERBB3, STAT1, DMXL2, CEP78, NGEF, KIF5B, TAF11, CD68, UBLCP1, UTP23, FOXO1, PLA2G15, ZNF12, SYPL1, PPP1R3C, PRDX3, AP1S2, ATF2, NCKAP5, DSN1, PHLDB2, CEP89, PTPRM, UBN2, GGCT, MOAP1, GNB2, OSBPL8, COQ3, ZFAND1, BEX3, ABRAXAS1, HMMR, MGME1, MCM7, INTS9, TOP2A, ADAMTS3, PHF6, HERPUD2, PLK4, DCUN1D4, AHCYL2, FRS2, C18orf54, PPCS, TMEM165, PICK1, MYCBP2, GNPDA2, KIF14, ITGAE, UBA3, MAMDC2, ZNF438, PYROXD1, TDRKH, ATE1, PHC3, SMNDC1, UBE2E3, PSMA1, PAQR3, H2BC14, BACH1, UPRT, HMGN3, AKIP1, CEP20, TMEM243, ALKBH2, CUL9, LCA5, GRB2, SLC30A1, MMS22L, PI4K2B, TXNDC9, EXOC1, METTL23, TPST1, ARFIP1, H2BC26, POLR3G, TLK1, PJA2, MIB1, DYNLRB1, GNAQ, ETNK1, TERT, ERN1, VGF, VLDLR, DCAF6, H2BC21, PUS7L, ZSCAN12, TMEM126B, MAP1B, XRN2, ARMC10, ALG14, PYGL, SNX24, SNTB2, MED13, ERGIC2, RC3H1, RFK, PRPSAP2, PPID, PAXBP1, PDGFRL, SEC31A, SLC22A4, PBLD, LRBA, ZRANB2, AMN1, SLC25A24, SLC27A3, SLC66A3, SLC25A32, PABPC4, TTLL11, HARBI1, NUDT21, GPD1L, XRCC4, RMI1, MPZL3, KLHDC2, ATRAID, TPST2, MAP3K2, PMS2, ECI2, CCDC169, ASS1, PPP2R3C, EIF4G2, TSHZ1, TIMM9, TRAPPC11, ENTPD7, RIMOC1, MAD2L1, RSRP1, MSI2, TSLIG3C, KIF3A, MRPL48, ATP7A, ZNF300, CCDC90B, ZNF721, KANSL1L, MORN2, ANKHD1, TAF9B, HNRNPA1, SUMO2, TUBD1, GNPTAB, SALL4, AP1S3, SLC7A2, ZNF292, TRNP1, RUVBL1, GMFB, OLFM1, TP53I13, TUBGCP5, TIMM8B, UBE2V2, STK39, SCHIP1, NAA16, UHMK1, CHEK1, CCDC150, TIMM17A, REEP1, KLF13, STARD10, TMEM116, CCDC186, TMEM131L, RBM41, HSPA4L, CHUK, TAF15, MSRA, LRFN3, RFC1, CHAF1B, OSR2, ERMP1, ESCO2, COL4A5, TNKS2, C2orf69, TUBA1A, SLC39A10, GKAP1, NELL2, ADAP2, H2AZ1, UBE2Q2, SLC2A13, ZNF770, CUL4B, DTWD2, SRSF10, CROT, DIS3L, RBM25, DET1, SLTM, TLE1, KIF20B, SPC25, CLGN, IREB2, PPA1, YTHDC2, GFM2, C1orf174, PRPF8, SPCS1, EDEM1, ANLN, PARP12, SNAP23, RNF139, ZNF92, ZNF451, SMAP1, RBM27, RBM33, IWS1, NFKBIA, CD164, TPM2, PCBD2, COX11, SMIM11, PHTF1, SNX25, ETFRF1, KDM3B, ZMYM5, DHX36, LSM3, TECPR2, HILPDA, NBN, MCOLN2, ROBO1, DIDO1, ECT2, ZMYM3, ZBTB6, SNX4, SLC41A2, CLTA, NUFIP2, SLC35B3, APAF1, TTK, MIIP, LRP11, ZNF268, MYBL1, RBMX, PSMG2, COA6, RAPGEF6, ZBTB41, NAT10, KRAS, KIDINS220, BDP1, UAP1, RIF1, ESCO1, HOXA4, THAP12, CARNMT1, PIGX, HDGFL3, SNX3, MRPL43, FNIP1, FIG4, SLC30A7, UBQLN1, CRYZ, POLK, CACNA2D1, ATP23, ATL2, ZNF609, RPL22, ST3GAL5, FAM111A, RNF149, USP42, ARL15, XRN1, H2BC12, CUL1, TSPAN13, TAF1D, MUS81, GTF2E2, POFUT4, EED, ZNF430, DIP2A, NR2C1, PHYH, UBE4A, DPY30, WASF1, RWDD4, COQ10B, LPP, ADGRG6, STIL, ZNF124, AP5M1, DIPK1A, NUSAP1, SLC22A5, RBM15, CEP97, CDCA3, FAM117B, ZNF181, ASTE1, ZDHHC6, LDHB, NIF3L1, BRWD1, NSD3, ITPR1, ABCC4, C12orf76, YME1L1, DDX1, ARHGAP18, MOB1B, SDF4, BCAS2, PACRGL, SAXO6, ZZZ3, TCOF1, TNFAIP8, DNA2, NR1D2, ZC3HAV1, AP3S1, RTKN2, RICTOR, METTL25B, MYL12A, INPP1, MDH1, NAB1, PARP10, ZFAND6, SDCBP, VPS35, S100A10, ASPH, GLS, RIOK3, GLRX2, RGS2, KICS2, PER3, ZNF100, RHPN2
Column: 41421_2018_19_MOESM8_ESM.xlsx-Gene_lists-METTL3mut_-_1
Caption: 13 genes with 3′UTR shortening after the depletion of VIRMA (Fig. 5c and Table **S8**)  Table S8

Genes (2097): BMP1, MARS2, ANAPC11, TUBGCP6, RPLP1, ADAMTS13, SMOC1, LRP1, PPCS, STXBP5, WASF2, TFAP2A, TOMM7, MAGEA1, GATA2, PLOD3, AVPI1, BAG1, PCED1A, ENTR1, KMT2B, ZFP36L1, SLC41A3, RGS19, PDHA1, CIC, SLC2A8, MAML3, RAPGEF1, FARSA, SCRIB, CTSF, GFER, PCSK7, IGF1R, KLHL36, DNASE2, NUDCD3, CYB561, VEGFA, MCM2, ASXL2, PSMB3, ECSIT, SIGMAR1, OGDHL, TLNRD1, LAPTM4A, PATZ1, ZBTB40, C3, TRIM11, TMEM115, RRBP1, RAB28, HDAC7, EPPK1, SDF4, BRI3BP, NDUFS7, SDC1, CCDC88B, RPLP0, CTDSP1, LIMCH1, EHD1, GTF2IRD1, DNAJC11, DR1, CDC37, WDR5, FHL2, BIRC5, MPP2, SLC35C1, MTPN, CIB1, IMPA2, GCN1, POLL, ANXA2R, TIMP2, PFN1, ZNF831, CDK4, GIT1, MICAL3, PXN, BACE1, AHCY, EIF5A, BSG, ABCC1, URGCP, DAB2IP, NEURL1B, BAHD1, DPH2, CHPF, TTLL12, PIP5K1A, SLC25A23, DMPK, SMARCA4, ATG4B, POR, LAMB2, ABCA7, FPGS, TPI1, PPP1R9B, NDUFS5, ZMYND8, LRWD1, DVL2, SESN2, TPBG, SYNGR2, AGTRAP, DENND4B, FEN1, MYBL2, RNASEH2C, ZBTB47, FKBP15, CCND3, ESYT1, TOR2A, RNF40, GNAI2, ALYREF, RASIP1, QSOX1, ACTR1B, KLHDC3, SLC43A2, NUAK2, SAE1, ALPK2, PTPN14, G6PD, GMEB2, NHERF2, EHD4, DERL3, ECHS1, RBM15, INTS1, ARL2, XYLT2, TRIO, STXBP2, TMEM109, ATF4, FAM168B, UVSSA, PLXNA3, LRFN4, TACC3, PGS1, CHMP1A, NCAPD3, CASTOR2, LIG1, MGAT1, KIAA1671, KLHL29, RAVER1, FLII, SCD, RHOBTB2, RTL8C, METRN, TMED9, ANTXR1, PPP1R12C, CD2BP2, RTN4R, CBR1, PCK2, GALE, PTTG1IP, KIF26A, XYLT1, DCTPP1, PNP, MTCH1, AKIP1, ZMIZ1, IMPDH1, ABHD16B, THEM6, MRGBP, TMEM94, GAMT, RBM33, TNK2, RECQL4, SNX8, CC2D1A, TAF6, KIAA0930, LRRC14, GDPGP1, ZNF581, FDXR, FAM131C, MAZ, SIPA1L3, MAPK4, IBA57, HSPA9, WDR62, NECTIN2, VPS4A, TSC22D3, MPI, RNF208, DUSP1, CLPTM1, DCTN5, POLE, PABPC1, ATAD3A, TESK1, NME1-NME2, USP38, TRAF2, DUS3L, SAPCD2, CFL1, MARK4, CLUH, ATG3, MED15, SLC10A3, KPNB1, MCM5, SCAF1, VPS51, RCN1, AHNAK2, RAB11B, NUDT22, RIPOR1, UBQLN1, RTL8A, TRABD, PARVA, LY6K, SNRPD2, ZNF692, RHOG, GTPBP3, DCAF7, SF1, RNF150, RNF187, SERGEF, SZRD1, PMM2, RUSC1, PITX1, WDR45, CAVIN1, CACFD1, CDK9, CCDC71, LARS2, ERLEC1, PTCD1, GPRC5A, KLF11, IRF3, PLEKHA4, SPRN, HPCAL1, PHF12, SLPI, IER5L, ACTB, PHF8, SBNO2, MRGPRX3, PRPF19, HNRNPA2B1, KANK2, KXD1, CENPO, NUP88, ATP11A, GFUS, KRI1, PKP2, EPN1, LDLRAD2, DNAJB5, IL4R, MYO1E, RECQL5, LPCAT1, FGFR4, MUTYH, GABARAP, MIEF2, TOMM34, EIF4G1, KIF7, DDB1, ARHGAP23, LARP1, GIGYF1, FBXL19, LRRC47, PA2G4, STRADA, XPO1, FTH1, UBE2R2, CTTN, MLXIPL, TGOLN2, ZNHIT3, SACK1H, PCBP4, ADGRB2, LAMTOR1, DPYSL5, FBXO7, PEX6, FOXJ2, HSPA5, DPM3, RPL32, DPH1, TRIM7, TMC6, LEMD2, LRP3, AURKB, STOML2, TSKU, COASY, LETM1, CDC42SE1, KCNH3, TNPO3, AURKA, VAV2, TUSC2, MN1, ALKBH4, SLC39A1, SRRM2, GMPR2, TSPAN14, VGLL4, EFTUD2, YKT6, RDH13, RHOF, ABCB8, AGPAT3, PLD3, BPNT2, GAK, AZI2, NELFB, LRP5, TICRR, SQLE, ADRA2C, ARHGEF18, EIF1AD, SNAPC4, SLC19A1, KREMEN2, JARID2, HSD17B1, STIP1, PNN, CTSB, KLF13, ATXN1L, SEZ6L2, PCIF1, DHX30, ADAR, NFE2L1, NR2C2AP, FBXL14, TMEM184B, MRM3, PAN2, RRP12, CELF1, FURIN, RPS28, MATK, GFOD2, AMPD2, INAFM1, PDS5A, NME1, BCL7C, RPS24, LAMB3, CALR, CHD4, SNX15, POLR2H, NSD1, SYT12, STK26, GPAT4, CPEB4, GTF3C2, CNOT12, ST3GAL2, SLC35A2, LUC7L2, ENO3, TMEM9, UBE2J2, SND1, CNOT9, GPT2, DMWD, ERGIC1, SLC39A13, FOXM1, CSNK1D, SLC9D1, ITPA, PNKP, FADS1, IER2, CCM2, MAP4, SMARCC1, MARCKS, MPND, NLGN2, PHRF1, SLC12A4, POGK, IVD, INHBE, EMC8, MAN2A2, NCOR2, BCL9L, SIK2, PALM, PPRC1, RALBP1, INF2, ILK, COQ9, DDX19A, TTC7A, ASB6, AKAP1, PSPH, ITM2C, PPP6R3, MYH10, TONSL, CCDC106, KDELR2, SRSF4, UBAC1, SPATA20, TMSB10, SLC41A1, TRIOBP, CHKA, THAP3, HMCES, NDUFC2-KCTD14, SHC1, TRPT1, YIPF2, CCDC85C, POLDIP3, CEBPB, PILRB, COL4A2, PDAP1, ZNF200, LSS, MAML1, SLC29A4, NAT9, PCBP2, ANKHD1, DIAPH1, PBXIP1, SNAPC2, TOB2, GOT2, ATXN2L, MPLKIP, ZNF707, ACADS, NAT14, TMEM140, SPNS2, TSEN34, P3H1, MRPL23, GHDC, ZBTB7B, MTA2, DLG5, MMP24OS, WNK1, HDGFL2, LRP10, MIGA2, TRUB2, SKI, RAB11FIP3, CRTC3, GLE1, ABHD14B, COMT, NOP2, NPLOC4, LDOC1, PPP1R15A, SEC16A, RHPN1, KMT5A, VASN, ZNF316, FAHD1, SOX4, MCM7, POLR3H, ORAI2, CREBZF, PHLDB2, XRCC3, YWHAQ, SLC6A6, MPC2, DHPS, TOMM40, HDAC4, MRAS, RXRA, EDARADD, ARHGAP35, TRIM16, ZSWIM8, AP2A1, ARRB2, B4GALT5, NOP9, CDKN2A, ARHGDIA, UHRF1, DIRAS1, GRIPAP1, ASPNAT, COG4, MICAL1, CCDC85B, ZNF444, RNPEPL1, SNX21, DGKQ, SGPP1, SH2B1, MIEN1, PGK1, TCF3, E4F1, SLC39A14, MYBBP1A, EPAS1, JUND, PFDN2, GTPBP2, RAB17, SHROOM3, LTBR, CARHSP1, FAM89B, UBQLN2, HSPD1, ADAMTSL4, RHOV, NT5C3B, TOP3A, GGCT, CTDNEP1, ZNRF3, TNFRSF1A, RARG, HNRNPUL1, HEXIM2, IVNS1ABP, ISG15, ARMC6, DMTN, EVI5L, TLN1, PGAP6, ZNF524, CHERP, CAMKK1, ZNF212, CD81, THRA, SNRNP70, GADD45B, CITED4, MICOS10-NBL1, CDC34, EFNA1, ZNF512B, LANCL1, SLC7A1, IL27RA, PTGS1, BSDC1, KLC1, MOB2, NPTXR, UPF1, KCNIP3, KDM5C, ZBTB7A, ERF, PKN3, FAM20C, BMP6, UBC, PLCB3, SIRT6, H3-3B, MVK, LRRC20, GTF3C1, ZYX, AHDC1, EXOSC4, HMGB2, NOMO1, ANKRD52, UNC13D, AP5B1, TET3, QPRT, APH1A, RPL15, JRK, FIS1, VAMP2, TCIRG1, FBXL8, CEP250, UCP2, DAPK3, ADCY3, SRC, SGSM2, CYB5R3, CDK5RAP3, CCNF, GOLGA2, CDK12, TRAF7, KIAA1958, NUCKS1, SLC2A6, ABHD8, KLHL17, MEN1, SMARCC2, MGAT4B, SSR1, CD320, PPM1F, RPS6KA1, TAX1BP3, ASPHD1, TAF1C, RPS3, UBN1, LENG9, MSL1, ACTG1, FDFT1, SENP3, TRIM65, TBC1D17, PDXP, DNAJC4, NSMF, RNF167, CCDC137, GTF3C5, ARHGEF4, GP1BB, DBP, RNF182, RRP7A, AXIN1, TIMM44, H3-5, SUPT7L, HSF1, CASKIN2, NAP1L4, SPG11, RAB14, DPP9, FANCA, TRIM41, PPARD, ETFB, C1R, KCNK15, TNFAIP2, ARFIP2, RNF44, TK2, RAB4B, NDOR1, ATP8B2, ZBTB4, PIEZO1, KMT2E, URB1, BTBD3, ARL6IP4, SHMT2, SH3BP2, MICALL2, BACE2, RPTOR, HSPB8, ZBED4, ZNF408, NAA10, ZNF263, DNAJC14, KCNAB2, WIPI2, NDUFB7, MAPKBP1, IGFBP4, MEPCE, WLS, PSRC1, MLXIP, ISY1-RAB43, MIDEAS, SLC6A9, RNF25, ZNF526, RNF31, PHB2, SH3TC1, PPP1CA, DYNLRB1, CCT7, SOWAHC, CPSF4, PCF11, SETD1A, B4GALT7, EBNA1BP2, UAP1L1, HAGHL, ATP5F1A, NAXD, TCF20, MAP1S, ANKZF1, NOC2L, NHSL3, KIAA2013, HOXB9, MEGF6, ABCA2, PLEKHA2, ATG4D, ABHD12, AMOTL1, TPRN, COL18A1, FSCN1, AIP, ABCB6, ZNF205, PEX11B, GNB1, PODXL, HDHD3, PABIR2, POLD1, ADAM9, FBXO41, RPP25L, TSC22D1, GTF2F1, NCS1, DDX23, ZFP36L2, SEMA4B, CABIN1, ZNF276, ZMIZ2, ITPKB, MAGED2, BCOR, PPM1G, CHID1, CHTF18, NLRC5, NOL6, TNRC18, RAB29, NUAK1, DNM2, CUEDC1, EML3, PGAM5, PLPPR2, BOP1, AP1M1, VPS37B, BCAT2, COX4I1, AJUBA, POLR2E, G3BP1, TBL1X, DHX37, AEN, HADH, THOP1, TPX2, B3GAT3, NDUFV1, ZNF384, PLEKHH3, ATP13A2, ZNF395, ROGDI, ARFRP1, ORAI1, ADCY7, NCDN, CLSTN1, PFKL, CCAR2, SAFB, MMP24, SHMT1, MRPL36, CDK10, IST1, CHMP7, FLYWCH2, IL17RA, ACSF3, OAF, NDUFB10, TREX1, PPIL2, GPR162, C1QTNF6, RTEL1, URM1, CCT3, MUL1, RAB40C, BUD31, NOG, TRAPPC12, NUCLEOLIN, ATP2A3, INPP5E, PGP, NDST1, IFI30, GAS6, MC1R, CAPN10, PIDD1, ACLY, EHMT1, TRAK1, SLC35B2, PSKH1, PMEPA1, AP1B1, SPON2, FBXO44, B4GALNT4, TBC1D25, TUSC1, PWWP2B, LMNA, ABCA3, BLCAP, COTL1, DIDO1, CHD6, TBL2, TRAF4, PYCR1, TROAP, ENO1, CKAP5, PRKACA, PGRMC1, MCAM, UCK2, FBXL15, ACTR1A, THBS1, LLGL2, FCHO1, DIAPH3, RHBDF2, SAMD1, CMTR1, HNRNPF, GAS1, FOXF2, DLGAP4, ULK3, FLYWCH1, CTSD, RNPS1, HEG1, TFEB, SIX2, LDB1, ABCF2, DOK4, CNP, POFUT1, EPS8L2, USF2, YEATS2, CCND1, TMEM222, MTDH, WDTC1, MBD1, ZDHHC5, MIDN, PHC2, NOB1, ASXL1, ITGB5, PHKG1, SLC12A9, ARL6IP6, CIAO2B, RNF214, SSH3, BRD3, DUT, MDH2, ASB13, MYL9, ZCCHC3, STRN4, PHF2, COL4A1, SSRP1, EPHA2, MIB2, MTCL1, ARF3, HMGA1, PIGQ, HCFC1, FAM193B, SSR4, RBM12, MAP3K14, CENPP, NBL1, AP3D1, LGALS3, PPP1R26, STRAP, PEG10, B3GALT6, CDK16, HSPA4, ATP5MF-PTCD1, REEP2, PLCD3, NNMT, RABL6, HPDL, GOLGA3, COMMD4, RBM38, HRCT1, PDE3A, ACAD10, STK35, PQBP1, PC, GALT, MRPL4, CHD3, SPTBN2, SET, PEX14, APP, ARF6, ZNF446, LAMC3, CD59, WARS1, PEX26, HDGF, SLC26A6, CASKIN1, EEF1G, PSAP, PTPRF, LIMK1, SFN, PLEC, HARS2, CD46, TPD52L2, ZDHHC18, SPPL2B, TUBB6, RITA1, ARF1, RBM14, FBXO46, PPP1R35, PRMT2, CDYL, KIF18B, RPN1, FZR1, SUN1, ITGA3, MSN, TADA3, IQSEC2, TIMM13, TPM3, NME4, SH3BP4, ATP6V1C2, SPR, SIK1, UNKL, ANKRD11, AXL, WWTR1, G3BP2, ZSWIM4, CD99L2, DUSP16, PKM, ERAL1, IDH2, ARAF, RCC1, RALA, DDX41, RIMS4, ZCCHC24, NXPH4, GPC1, SGSH, MTHFR, CAD, SERF2, CHPF2, CENPN, PRR12, VEGFB, NOTCH1, IGHMBP2, SSH1, TNFRSF10B, ARHGAP21, TRIP10, BCAR1, TAF7, PIF1, RPL28, CHD8, ASAP3, CELSR2, BUD23, YTHDF1, PHPT1, ENGASE, MLLT6, ECH1, NUMA1, PRR7, TXNRD1, ABCD1, UNG, HOXC10, PIK3R2, P3H4, AP5Z1, KDM6B, PYCR2, UBR4, H2AJ, CCDC80, CCNL2, UBE2I, RPL8, FOXK2, MYO9B, TMEM259, PHF21A, RPUSD4, CMTM4, CDC20, TSSC4, PTPRM, SLC27A4, HDLBP, YBX1, CBX4, SCAND1, TBL3, LAS1L, ATXN1, SLC33A2, HIP1R, LIME1, CTNNBIP1, PCNA, DCAF8, ZMYND19, MYH9, PSME3, PTPN23, SHISA5, TBC1D24, RPL4, KRT7, RPAP1, MROH1, FSTL3, MAPKAPK2, WIZ, NOXA1, ENAH, FAM234A, KCNK1, UBE2S, OTUD7B, MKNK2, NISCH, PARP10, CDK13, AKT1, SETD5, KDM3B, CHTF8, MAPK8IP3, KDM2A, FXYD5, FAM53B, ANAPC2, CBX2, AKAP8L, MED26, SLC29A1, NCKIPSD, TXLNA, MOGS, CD276, HEXIM1, JTB, SRRT, NFAT5, OGA, RANGAP1, MRPS26, SH3PXD2A, SNX22, IGF2BP1, CTDSP2, PPP1R7, PLEKHM2, PFKFB3, TOM1L2, SRSF2, HTRA2, GCHFR, PSMD13, ANO8, PCID2, CAMKK2, MXD4, TSC22D4, PLCG1, AAR2, RPN2, AGAP1, GCC1, UBA1, BAD, CHST14, HYOU1, PFAS, APEX2, PHB1, SLC12A7, BSCL2, ZNF593, ANTKMT, ZC3H4, YAP1, USP5, GDF15, CELSR1, TYSND1, KPNA6, LASP1, PPP2R5D, CLPTM1L, UBQLN4, SUN2, NFKB2, MED22, RNF26, PRAME, CSNK1E, RIC8A, SF3B5, CA11, STIM1, H1-0, RAB10, HR, BLOC1S1, GPAA1, PRR14, ESPL1, INPP5J, SLC3A2, EIF6, IRF2BPL, SLC38A10, TLE3, OLFM1, ICE1, PNPLA2, CYTH1, JUNB, PTBP1, MTCL2, ZER1, CTBP1, KIRREL1, PVR, PKN1, VPS9D1, RAB43, JPH3, CERS2, FGFR3, SIVA1, ZCCHC14, ZNF579, SOX12, CIZ1, NTN3, PSMB4, AKT2, SLC6A8, IRS2, TIMM17B, BTBD2, STAT6, E2F4, PIK3C2B, SIX5, AP1S1, ZNF469, FBXO2, NOLC1, UBALD1, SEC61A1, ARF5, GRWD1, DAGLB, ABTB2, PAGR1, POLRMT, TMEM203, SFPQ, DYNC1H1, DNAJB2, ARHGEF17, CSNK1A1, CSRNP1, NRBP2, HTRA3, CBX6, RAB1B, SELENON, NSD2, FKBP10, PPP4C, OVCA2, CYFIP1, CUL7, IQGAP3, AKT1S1, FAM3A, KRABD3, PFKM, ANKS6, PDLIM7, HPS6, TMPO, PLXND1, KDM4B, TAB1, CIAO3, SLC25A1, HELZ2, IRF2BP1, TRMT61A, RPP25, EEFSEC, KRT18, ETS2, ACD, TMEM129, RFXANK, EPHX1, SCAP, ZNF511, PITPNM1, CDIP1, NXN, CAVIN3, AK1, MVB12A, MRPL27, ZNF282, HSPG2, OTUD5, GPR137, BAZ2A, TBCD, B4GALT2, RAI1, REEP5, TXN2, MOV10, BABAM1, ICAM5, NOD1, TAOK2, SIN3B, SERPINB6, JOSD2, ZNF768, DNASE1L1, ADCY6, PSMG4, IRAK1, MADD, GGA1, POFUT2, TUBA1B, AHRR, ALKBH5, DNHD1, RAD9A, PIGU, CENPB, PTOV1, FASTKD4, MYLK, FOXL2, THOC6, SQSTM1, UBAC2, NCOR1, PCBP1, EGLN2, CES2, NUDT1, THAP11, NSUN5, CCDC97, DBN1, PTPRS, YIF1B, SRRM3, POLR2L, ATXN7L3B, LAMP1, GOLM2, MYO18A, ZGPAT, PDXK, ALDH1B1, FHIP2B, TMEM187, FKBP4, IP6K2, ADGRL1, SERINC3, BRD4, SLC25A29, REPIN1, RAB6A, KIF1C, CKAP4, TXLNG, DNAJB1, ZFHX3, MRPS21, ZFP91, MED24, SGTA, UQCR10, GNAS, MINK1, PRDM15, MAP2K1, TMEM63A, CDC42EP4, KMT2D, ELL, WDR18, COPZ1, CNDP2, RPUSD1, CUX1, MRPL38, SGSM3, NIPSNAP1, CNNM3, TMEM127, LZTS2, MPRIP, STX16, TCEANC2, TNS3, MAP3K11, ACBD6, SPSB2, KANK4, ALKBH7, GSN, TSEN54, CLIP2, DDX49, FOXK1, ZNF687, LENG8, LSM14B, FBF1, TUBB4B, STT3B, PEDS1, MYL6, PRRC2B, FLAD1, GRK2, TASOR, KLHL26, TCF25, MIIP, GPI, FIBCD1, NCLN, KAZALD1, RETSAT, E2F1, RNASEK, HTT, MAPKAP1, SPNS1, NUDC, DPH7, HSPB1, JPT1, CANT1, KIAA0319L, CCDC142, ZC3H18, CAMSAP3, MCF2L, HECA, DMAC1, EHD2, FAM120A, NADK, ILF3, NDUFB11, UBE2C, ZBTB18, USP1, OBSL1, FBXL16, WWC2, DDIT3, GATAD2A, CCNG1, PACS1, CAPN15, GPRIN1, CHMP1B, MTHFSD, NSUN2, CDC42EP1, ARSA, MSRB2, PCOLCE, RUSC2, FOXRED2, GAA, H1-2, DMAC2, CSK, CLPP, TMEM184A, SLC35H1, LRRN2, SH3PXD2B, ARFGAP1, ZNF865, TRMU, SDC3, FBLN1, CEP57, MCM4, ROR2, YIF1A, SKP2, GBA2, INCENP, SMUG1, SNX19, PIGT, MBOAT7, BRMS1, NCAPD2, FBXO31, ZC3H7B, LRRC45, ATAD3B, IMPDH2, XPC, COL4A5, SORBS3, NUP62, RPL19, CUL9, ARFGAP2, FZD2, MAP7D1, TRIM56, RHOT2, MOCOS, BAIAP2L1, RCC1L, CSNK1G2, REEP4, CRACD, MECR, MED25, NFIC, MPG, WDR81, ZFPM1, MAMDC4, SLCO4A1, FADS3, ERBB2, CDC42BPB, DEF8, TSR2, FUCA1, CAPN2, PACSIN2, MAFG, HAUS4, CLEC16A, SNRNP200, NES, SRXN1, FADD, PEX16, TMEM214, LTB4R, DCTN1, AIF1L, CTIF, LITAF, TINCR, GLG1, PCNX3, LIMD1, GIPC1, SCO1, APBA3, FBXL18, EEF1A1, CPSF1, EPHB4, CACTIN, CHAF1A, HM13, OBSCN, HNRNPM, MICALL1, FHIP1B, HSPBP1, EDF1, B4GALT1, ARHGAP45, ARGLU1, GPS1, QPCTL, DVL1, EIF4H, EXOC7, NSL1, SPHK1, NOL3, SNRPA1, MRPS34, MEGF8, DDX39A, ATP5PD, SRRM1, RMND5B, ALDH16A1, SIPA1, YY1AP1, DBF4B, HES6, NAA60, USP19, PPP1R16A, PEBP1, TCAF1, INTS3, MTSS2, TNS1, KRT17, YPEL1, PLLP, MFHAS1, TMED3, C1QL4, NDUFC2, SPAG5, TSPAN17, DNAJC5, CDKN1B, NLRX1, PDLIM2, MAPK3, FYN, PHYHIP, MLLT1, GYS1, UCKL1, HDHD5, SCARA3, RPL14, SLC66A2, RTF2, NAGLU, POLD4, POLDIP2, ARRDC1, CCDC86, LZTR1, TSPAN9, COLGALT1, ANKLE2, BAHCC1, PDCD6IP, PGAP3, EEF1A2, BHLHE40, CPNE1, PLXNA1, SCRN2, FLOT2, ARHGEF16, SPTAN1, ARAP1, UBB, CDT1, PTK7, AKNA, XPO6, RNF4, TTYH3, NECAB3, MED10, GDI1, HERPUD1, KLHL18, EIF3L, PODXL2, TMEM59, TYK2, EXOSC2, TMEM63B, ITGA5, CUEDC2, TOR4A, DGCR2, VAT1, TMEM120B, CCDC51, TGIF2, CNPY3, PDE3B, VCP, RRP8, PPP6R1, FCHSD1, ENTREP3, PKP3, SLC25A38, KLF16, TSHZ1, DDX54, CFAP73, MAP3K10, DGKD, ARF4, ZXDC, MPV17L2, MSX1, ARHGEF19, RPRD1B, EHBP1L1, TMEM161A, BOK, ACSF2, CEP170B, PRKCZ, PAQR4, RAF1, MAP3K7, AP2M1, SON, NDUFA11, KLHDC4, MCM3, MRPS12, LAMTOR4, RRS1, RELA, RSAD1, RBM10, POLG, P4HTM, LRRC8A, MAP3K12, DTYMK, AAAS, PUF60, IPPK, ARPC5, LRRC61, RRP1, DAP, DNAJA3, UBXN6, ALDH3A2, ESS2, L1CAM, XRCC6, KAT5, SEMA3F, RREB1, AFAP1, MLF2, BBC3, SUMF2, SH3GL1, RNF216, NPTX1, RAB24, GNA12, METTL13, RPS2, ZMYM3, U2AF2, SUPT5H, TELO2, ITPR3, DUS1L, VPS26B, MAFK, ESRRA, LMF2, TLE2, UBTF, CDK18, FOXP4, PMPCA, PCNT, KHNYN, HMGXB3, RHOB, RAB20, CBX8, GALNT2, CHMP6, TMBIM6, ZC3H3, ECE1, WFS1, NBEAL2, ETF1, ARID4B, WDR6, NACC1, NDUFS6, TK1, ABR, AFF1, PLXNB1, RAB3IL1, MAD2L2, SLC35E1, AGAP3, SPG7, POLR1G, BAP1, CDR2L, MSLN, EXOSC6, VPS33B, RAB11FIP5, CALM3, PKMYT1, JAG2, CCDC22, SCAMP4, MAN2C1, CPZ, ABL1, DENND1A, EPN2, NUP210, TIAL1, GRAMD1A, RUVBL2, HDAC10, PKD1, CACNA1H, NAGK, MIB1, RNF213, TSPYL1, ZNF646, LYPLA2, ANKHD1-EIF4EBP3, RBM42, HUWE1, LMNB2, PDZD4, ADAM15, HIF1A, WDR13, ZNF598, PAK4, DBNL, PI4KB, ZNF142, SRCAP, NOP53, RHBDD2, RPS19BP1, LONP1, MECP2, RCC2, TIMM50, STAC2, MYO1C, PELP1, WRAP53, IGSF8, SEMA3B, LATS2, HRAS, TRMT44, BICD2, OSBPL9, USP22, RASA1, AMBRA1, PACS2, PHF19, MNT, KRT80, ZNF503, FOXQ1, CNOT8, UBXN1, TCOF1, PUS1, KLF9, ASPSCR1, NTMT1, MAPK15, TMEM134, COX6B1, NKD2, H1-4, CCS, SSTR5, GRINA, MYC, SYNPO, YARS1, TBC1D16, SREBF1, GRK6, HMOX1, NFIX, ADGRA2, ERCC1, UBE2Z, ADCY9, CDKN2C, LPL, FAM220A, H1-10, AACS, TNFSF13, FLVCR1, RTL6, H3C2, PSAT1, LONP2, MBTPS1, QSOX2, DAG1, OGFOD3, USB1, AMDHD2, MXD3, CYSTM1, WDR33, SETD1B, ZDHHC24, CARD10, RASSF7, FLNB, EBP, TFDP1, PLPP2, CTXN1, AFG3L2, KLHL21, WDR91, HS6ST1, HMG20B, SCYL1, ZNF839, KLC2, ARAP3, PRKDC, CLPB, IGBP1, PYGO2, COL16A1, KIFC2, CLCN7, SLC5A6, LY6E, TBC1D22A, GSK3A, PDK2, H2AX, CALD1, DHRS13, MYO10, PPL, POLR1D, MAVS, IMMT, TMEM205, GAPDH, TMUB1, ATG13, CDCA4, ATP6AP1, TNPO2, CDC25B, PLCG2, WDR26, DECR2, RBM15B, ATXN7L3, WDR24, PLP2, SLC35A4, ADARB1, VASP, MMP17, GOLGA4, SBF1, IKBIP, ACTN1, JDP2, PPIB, RRM1, SH3GLB2, IL17RC, GNA11, KIF13A, PPP1R37, ATN1, VAC14, AUP1, USH1C, EIF3F, RAB35, AHNAK, PXDC1, IER5, CIRBP, ACIN1, MGRN1, STX10, MRPL53, QRICH1, WWC1, APEH, MTG2, PIM1, PHF5A, NCKAP5L, EFR3B, MFN2, ZNRF2, TBC1D10B, RBM4, GATD1, SURF4, LOXL2, ITPRIPL2, TMEM165, ARCN1, SRM, GADD45GIP1, ALDH3B1, ZFYVE26, DBNDD1, JAK3, SRF, PHF23, RBBP6, CHST12, ARHGEF12, EIF1, RAB13, PLXNB2, LPCAT4, FN3KRP, RANGRF, CSRP1, DOT1L, GRB2, CELSR3, RPS11, PHLDB1, UBALD2
Column: 41421_2018_19_MOESM3_ESM.xlsx-Ctrl_VIRMA_R1_Peak_overlap_anno-gene_name
Caption: non-coding transcripts for control cells, and 13 125 m6A peaks for VIRMAmut/− cells (Table **S3**)  Table S3

Genes (103): OBSL1, A2M, ARHGAP23, ABLIM3, SH3PXD2A, ADORA1, ADAP1, COL12A1, TPP1, MAGED1, PITPNM2, ITPK1, DTX4, WFDC1, DIO2, SDC3, DHRS2, MOB3B, SPOCK1, STING1, KIF26A, PRDM1, JPH1, DUSP2, PDE3B, PCDH1, HELZ2, ACTL8, SATB1, NT5E, RARRES2, SRGN, CCDC50, VIPR2, ZCCHC2, OAS3, SYT7, PRSS56, AHR, NOTCH1, PRRT4, NECTIN1, THBS1, PDIA4, SPCS3, SIPA1L1, IFI30, SPON2, RNF150, HPD, ATOH8, IFI6, VDR, SSC5D, BAG3, SH3BGRL3, MARCKSL1, NEDD9, RHOV, CGA, ID2, HSPB7, ABCC5, MTCL2, AFDN, ATP2B4, ZC3HAV1, LY6K, MYO18A, MAGEA3, TENT5A, ID1, CTSA, COL4A5, ZNF467, CDK18, WNT6, COL27A1, OASL, ZNF618, HERC5, TFAP2A, HEG1, PCOLCE, RASSF5, L1CAM, PALM, CTSD, AGT, NUDT16, LY6E, ZC3H12A, ISG15, STAC2, AR, IGFBP5, SEMA3F, CLMP, ALPP, FBXO41, C3, MAFG, IFI27L2
Column: 41421_2018_19_MOESM5_ESM.xlsx-Upregulated_and_m6A-containing-gene
Caption: m6A-containing DE genes yielded the enrichment network of cellular functions (Fig. 2e and Table **S5**)  Table S5

Genes (66): SLIRP, KRT9, ANXA1, EEF1A1, PRDX1, H2AZ1, KRT10, SRP14, LSM4, TPM3, HSPA5, ZSCAN25, TUBA1C, H2BC12, METTL14, NCCRP1, AGPAT1, CORO1C, KRT6A, KRT2, KRT78, METTL3, FLNA, HSPA1A, RBM15, UBC, TRIM28, PRDX2, KRT6B, ZSWIM9, PIGB, HNRNPCL1, HSPA8, TPM1, KRT17, NME2, KRT5, C18orf63, DDX5, TXN, TRAPPC6A, CALD1, BLMH, PCBP2, TFAM, SNRPB2, KPLCE, ANXA2, HSPA9, VSIG8, CBLL1, VIM, WTAP, KRT1, HSD17B10, ZC3H13, CASP14, TPM4, SAMD9, BORCS6, VIRMA, UBR5, ACTB, FLG2, KRT77, HRNR
Column: 41421_2018_19_MOESM1_ESM.xlsx-METTL3_METTL14_WTAP_merge-Symbol; 41421_2018_19_MOESM1_ESM.xlsx-WTAP_2rep_merge-Symbol
Caption: WTAP co-IP products, respectively, revealing an overlap of 53 proteins (Fig. 1a and Table **S1**)  Table S1

Genes (120): CCT8, RPS14, ANXA2, H2BC12, HNRNPK, TUFM, RBBP7, DSG1, HSP90AA1, CCT4, LMNA, CCT5, WRNIP1, CCT7, MCM3, FLG2, C18orf63, SRSF2, TCP1, GAPDH, KRT5, HSPA1A, HSPA8, KHDRBS3, DNAJA2, THRAP3, HRNR, HNRNPH1, TUBB4B, ACTB, CCT2, PCBP1, DDX5, KRT10, ZC3H13, HNRNPM, DCD, HSPA9, WTAP, TUBB, HNRNPR, VCP, EWSR1, CCT3, DSP, C4A, HNRNPF, VIM, KRT18, SFPQ, KRT72, PUF60, TUBA1C, MATR3, ALB, ACTC1, CUL2, HNRNPA3, CCT6A, NPM1, PTBP1, KRT16, PRKDC, DDX3Y, KRT1, SNRPB, BRMS1, SYNCRIP, HNRNPU, METTL3, ATP5F1A, PRAME, BAG2, LTF, EIF4B, PRSS3, H4C1, PRDX2, PRMT1, HSP90AB1, SNRNP200, TXN, VIRMA, HUWE1, KRT14, LSM4, TARDBP, XRCC6, PCBP2, SNRNP70, SF3B2, KRT2, HNRNPD, TRIM28, RPS26, ELOB, SNRPD3, EEF1A1, U2AF2, RPL13, FUS, HSPA5, EEF2, CBLL1, KPLCE, RPL24, DSC1, ILF2, CDKN2A, METTL14, COL14A1, CASP14, ELOC, HSPD1, C1QBP, KRT9, NONO, BTN1A1, DNAJA1, RPL23
Column: 41421_2018_19_MOESM1_ESM.xlsx-METTL3_METTL14_WTAP_merge-Symbol_1
Caption: WTAP co-IP products, respectively, revealing an overlap of 53 proteins (Fig. 1a and Table **S1**)  Table S1

Paper: PMC5826926 (part 1 of 2)
